Paper: PMC8092005
Source: Rummagene, which extracts columns of genes from supplementary tables. Genes are given as human symbols even where the study used another organism, and not in the table's order.

Column: supp_gr.269233.120_Supplemental_Tables_S1_S2_S8-11.xlsx-Supplemental_Table_1-Unnamed_3
Caption: Supplemental Material
Genes (146): TM4SF1, ZBTB46, ESRP2, GIMAP7, SLC43A1, JARID2, ZNF814, SNPH, CACNA2D4, PLIN5, FBXL18, SKIDA1, KIF26B, KCTD5, RASA3, LCE3E, AIM2, RNF220, GABRB1, ADCY9, NUP210, ALPK3, PLEKHA1, YPEL2, ANKFN1, MDFI, HK2, LPIN1, PNLIPRP2, PRKCA, XXYLT1, SEMA6B, CFAP20DC, SMYD4, DENND3, SLC45A4, ZCCHC14, HOXA7, SNED1, FOXK1, SCRT2, VAMP5, C4BPA, ELOVL5, C2orf42, GNA12, EIF3E, HLA-DPA1, PRPF8, NPR2, WNK4, RSPH6A, CHD5, TMEM9, ZC3H18, VKORC1L1, EPHB3, PRKCQ, ZBTB12, MPO, TSBP1, F2RL1, JAML, RAI1, TULP1, ZSCAN25, SLC11A1, SERPINB9, GBP2, TINAGL1, KBTBD11, RCAN3, HLA-DQB1, TMEM40, FUZ, ARHGEF10, KIAA0513, HLA-DMB, WDR90, PITPNM2, PCGF3, MEX3A, BCL2, CCDC149, H1-0, KLHDC4, PXDC1, DLL1, MORN5, MAP3K6, FBXO47, TNR, HLA-DQA1, RXFP1, ST18, NADSYN1, ERI3, CCDC85C, HMSD, RAB36, SCT, RIPOR2, ARGFX, RTN4RL1, RPS6KA2, PTDSS2, CDC42BPB, CATSPER4, PLD6, SKAP2, ANKS1A, BAHCC1, CNIH3, GNMT, CEP112, NINJ2, SYNJ2, CBFA2T3, SPIDR, PEX14, HLA-DRB1, LRRTM4, TUBAL3, LRPAP1, CD164L2, ACSBG1, SNX29, MTHFR, LAMB2, HOXA5, NFIX, TRPS1, SLX4, COL23A1, FRMD8, TCAF1, ABLIM3, MEIS1, CGAS, TCEA3, PARD3, ZMIZ1, LRIG1, ZSCAN1, STK32B, HOXB3

Column: supp_gr.269233.120_Supplemental_Tables_S1_S2_S8-11.xlsx-Supplemental_Table_8-Unnamed_1
Caption: Supplemental Material
Genes (110): SAT1, SH3BGRL3, CDC42SE1, TCF7, LILRB3, BBC3, GABARAPL1, ADM, DNAJB2, NELL2, PGLYRP1, HCST, SLAMF1, S1PR5, ZBP1, MYO7B, PGGHG, CD3D, DEFA1B, PLEKHO2, MMP8, CXCL8, GNLY, TRAF1, DOK2, IL21R, OSCAR, TM6SF1, IL18RAP, FGFBP2, KLRB1, ITK, CD7, R3HDM4, PYHIN1, HBA2, H1-4, PLEC, MAL, ALOX5, MGAM, RASGRP4, AQP9, NKG7, CD6, CHD7, H2BC21, H2BC5, NBEAL2, REM2, GZMM, MMP25, PLEKHG3, TGFB1, H3C4, H1-2, CD5, BCL11B, SLFN12L, SERPINA1, BPI, FCGR3B, H2AC6, KLRD1, VPS9D1, S100A8, LRP10, ARG1, ICOS, TMBIM1, PDZD4, OLR1, CAMK4, FCGR2C, RHOB, CD247, CXCL1, PRF1, TBX21, TPPP, PIK3IP1, ADGRE5, CD28, IL2RB, CYP4F3, CHI3L1, H2AC20, TMCC3, JUNB, ITGAX, SLC26A11, S100A9, ADGRG3, TCN1, IER2, DEFA1, NCF2, RORA, TYROBP, UBTD1, FHL3, HK3, LITAF, CD8A, BCL2A1, SP140, IL32, DYSF, APOBEC3A, GZMA

Column: supp_gr.269233.120_Supplemental_Tables_S1_S2_S8-11.xlsx-Supplemental_Table_8-Unnamed_2
Caption: Supplemental Material
Genes (110): SLC26A11, APOBEC3A, MYO7B, TMCC3, LILRB3, CD8A, PGGHG, CXCL1, RORA, LRP10, REM2, H1-4, NELL2, VPS9D1, CD247, ADGRE5, TCF7, OSCAR, CHI3L1, PRF1, ADGRG3, OLR1, ALOX5, BCL2A1, MGAM, NBEAL2, HCST, CAMK4, H2BC5, IL18RAP, AQP9, ITK, MMP25, SERPINA1, S1PR5, H2AC6, PGLYRP1, BCL11B, ARG1, CD3D, ITGAX, GZMM, IL21R, RHOB, TBX21, DOK2, IL32, TRAF1, FCGR3B, TMBIM1, HBA2, JUNB, FHL3, GZMA, S100A9, IL2RB, CD7, TPPP, PDZD4, MMP8, IER2, RASGRP4, PIK3IP1, LITAF, HK3, MAL, H2BC21, H2AC20, ZBP1, DYSF, PLEKHO2, H3C4, PYHIN1, FGFBP2, SLFN12L, TM6SF1, GABARAPL1, CD6, CHD7, CDC42SE1, UBTD1, CD5, CD28, PLEC, ADM, PLEKHG3, CXCL8, ICOS, KLRD1, SH3BGRL3, BBC3, SP140, H2BC4, GNLY, DNAJB2, DEFA1B, NKG7, SAT1, R3HDM4, S100A8, TCN1, KLRB1, NCF2, SLAMF1, H1-2, BPI, TGFB1, TYROBP, CYP4F3, DEFA1

Column: supp_gr.269233.120_Supplemental_Tables_S1_S2_S8-11.xlsx-Supplemental_Table_10-Unnamed_4
Caption: Supplemental Material
Genes (67): CALR, MFSD11, NSD1, DOT1L, DNMT3A, JAK1, TP53, NPM1, RUNX1, CUX1, ACD, TET2, BIRC3, CBL, SRP72, ATM, JAK3, EZH2, XPO1, CEBPA, IDH1, KRAS, BCOR, STAG2, BCORL1, PLEKHG5, SF1, IKZF1, CSF3R, SMC3, SMC1A, FLT3, WT1, BIRC6, EP300, BRD4, CCND3, BRCA2, KMT2D, PTPN11, KMT2C, SF3A1, AXL, KDM6A, DDX41, ASXL1, PRKCB, RAD21, NRAS, AKT1, PTPRN, CREBBP, PHF6, MPL, NF1, SF3B1, NCOR1, MAPK3, ANKRD26, BRCA1, ARID1A, KIT, KMT2A, SMARCA2, IDH2, ATG2B, SETBP1

Column: supp_gr.269233.120_Supplemental_Tables_S1_S2_S8-11.xlsx-Supplemental_Table_11-Unnamed_5
Caption: Supplemental Material
Genes (392): LAMB1, RAF1, ZRSR2, VWF, KRTAP10-1, HSD3B2, PCDHA3, KLK10, PAK1, PDE1A, LMO7, HTR1D, FYB1, NF1, ZNF467, IGSF1, TGDS, FGB, ZSCAN29, C7, EPHA1, POU3F2, OXER1, FAT4, EPHA5, JUNB, CGNL1, SLC16A3, SORCS2, CPM, MEP1B, ATF7IP, HNRNPK, CHD5, PCDHAC1, NGLY1, SCAND3, IDH1, FAT1, PLXNB1, KCNA10, PCDHA8, PCDHA6, EP300, PCDHA12, SMARCD2, NFKBIL1, MEGF11, ZNF189, PPP6R2, CFAP58, ZCCHC2, ARHGEF7, NTN4, HECW1, UBA2, PPIP5K2, PIR, KCNQ3, IGDCC3, WWC3, LRRC3B, TRPC4AP, TRAPPC11, SMC1A, SGK1, FAT2, PHTF1, RTN2, TLR7, GABRQ, PCDH10, CYC1, MTX2, TTC3, MOGAT1, NT5C1B-RDH14, HKDC1, BRCA2, TMC5, PPP4C, DSCAML1, FAHD1, DNMT3A, RUNX1, FOXP3, MTR, QPCTL, MROH2B, LLGL1, MAGI3, NKAPL, NLRP4, SMC6, ACO2, NUP133, SRSF2, FGD2, MATN3, EZH2, PIWIL1, BCORL1, PRSS33, DMC1, POPDC3, POLR1A, PAK3, SMC3, TAOK2, MRTO4, TPR, ARHGAP12, UCHL1, SYNRG, GABRA1, TCHH, NLRP6, KIT, GSDMC, OGT, MAP3K6, PARP14, DRD3, MMP15, ZEB2, BRAF, GRM1, TET1, SPATC1, MYH7, KPNB1, RCN1, TRPV6, ENG, WAC, PTCRA, ADAMTSL1, FUCA1, TRIM64C, RAC2, TCTN1, BCAR1, CHRNA4, CDH16, SLC26A9, EFTUD2, PLA2G7, DHDDS, ITGAL, PCDHAC2, PCSK5, MED12, RREB1, GAD1, SLC27A6, FBXL7, SLC45A4, RABGGTA, ZNF285, RYR1, TAF4B, STAT5A, CBL, NHS, ANO3, KDM2A, EML5, TSPEAR, PRR15L, SLC19A3, SETD2, INTU, PCDHA4, PCDHA2, PODXL, TCF20, H3-3A, PTPN11, TTLL7, GPR143, LRRC23, KCNB1, APOH, CSMD1, PRSS54, ALKBH8, POM121L2, SOAT2, KCNU1, ZNF223, ZNF521, HDLBP, ZNF839, GRIN3B, PCDHA13, EYA2, H2BC5, GRM4, CBFB, ZMAT1, TECPR2, SIGLEC10, ELANE, TAF7L, MAML3, ITGA4, RNF213, SLC22A1, CNTNAP2, PCDHA1, SHANK1, MMP21, KLHL14, TNK2, FAM186A, CASP2, PRLR, TTC22, ATP8B2, MYO18B, CLEC12A, NAV3, VEZT, DRD1, PRICKLE3, GJC1, NRAS, SYTL2, NFIX, NCKAP5L, PRPSAP1, EIF3D, UNC5C, ZNF266, MGAM, EPS8L1, AIRIM, ARMCX4, GATA2, NFE2, WNK3, HYAL1, USH1C, ASXL1, SCAI, CD47, KCNT1, SNTG2, TMEM45B, SV2C, HACD3, PCDHA9, SLFN11, TUBGCP5, PTPRN2, PCDHA11, AKR7A3, SCAF1, TEAD4, AMOTL1, COMMD4, WT1, MAPK11, ZBTB7A, SALL3, ARHGEF33, SGCA, VPS18, NSUN4, F2, ANK1, CNTNAP4, STAG2, SF3B1, SPOCK1, DEGS2, NRF1, APOL5, TET2, ATP6V0D2, CD300LG, CNOT2, GABRB1, ABCA2, CD96, SEZ6L2, ARHGEF12, PROX1, ASB1, DRD5, COL28A1, HUNK, KRAS, TARBP2, NOCT, SYNPO, TBL1XR1, KCNN3, SLC19A2, CHD4, ERC2, KRT1, ZNF229, CTU1, CDX4, CEBPZ, SACK1G, QTGAL, SORL1, ADGRG6, PIAS2, CACNA1E, FLT3, ADAM12, CHD2, NBN, MC4R, GLIS3, PCDHA10, EPHA8, BAHCC1, KCNH8, TEX13A, PLCD1, SLC68A1, COL4A1, SENP7, NT5C1B, GSE1, LMOD2, DEFB113, TP53, NPR2, ZNF462, ALLC, ATRX, ZW10, DIDO1, KDM6A, EPHA7, NCKAP5, CACNG3, ZNF205, LZTR1, TRIM24, ATP2B2, FREM1, DLGAP3, ADCY2, TJP1, BCOR, GLRA3, DISC1, STAC, SEMA5A, PITPNM1, FBXW9, TTC4, KIF25, SORCS3, KLHL22, ACLY, LIX1, VSIG8, ELAVL2, FURIN, XYLT2, KIF1A, FAM161A, EDEM1, SOS1, RBM5, ZCCHC13, COPG1, RBL1, PRPS2, PRKCB, TJP3, KCNC1, STK11IP, PRKAG2, IDH2, PCM1, RIMBP2, PCDHA5, NPHP3, MYD88, FIP1L1, NLRP8, MAGI2, SLC25A14, PCDHA7
